Paper: PMC9307279
Source: Rummagene, which extracts columns of genes from supplementary tables. Genes are given as human symbols even where the study used another organism, and not in the table's order.

Column: pone.0264986.s006.xlsx-Table_S6-Unnamed_2
Caption: mutation burden analyses. Variants called by CCAP and WES are described in S5 and **S6**  Somatic SNVs and indels identified by exome sequencing in HSA.(XLSX)  Click here for additional data file
Genes (266): B4GALT6 GTF2A1 SIGLEC1 KBTBD8 RFX5 GABRA2 HOXC11 DOCK5 ZNF469 SAXO2 SEC14L1 PIEZO1 RASA1 KLB BEST1 PKN3 BRCA2 MB21D2 HEATR5B SMARCC2 TJP3 ARID1B ARHGAP44 SHD C4BPA TOGARAM2 LRP2 CGNL1 CDC40 TTN AUTS2 R3HDML PGRMC1 AKAP4 VPS13A RBFOX1 USP15 ADCY5 PTPN6 TTC34 MATN4 MCM9 EPC2 NR3C2 DCP1B ANXA9 FAM168B STARD3NL HEATR5A TSSK4 FLACC1 CCR3 DSCAM COL5A3 ENPEP SOCS7 DNAH8 NLGN1 JPH3 EPS8 TENM4 NEK8 ACAN GREB1 DDX18 PCDH20 JAK1 TP53 DAP3 MAGED1 XPC ABCC9 NLGN3 CFD OAS3 ABTB3 ATP6V0A4 ASMTL OMA1 SH3YL1 RGS9 HIP1R TRPS1 ZNF287 SETX PPP1R26 FEZ2 TRPC1 TRIM62 TBP AJM1 CCDC88B ELK3 OR52A1 HTR1D TENM2 DAND5 RBM44 PWP1 ACRV1 DERL3 MAN2A1 MED6 GPC2 PIEZO2 DNAI3 PALB2 SACK1F GJB2 NBEAL2 THSD4 R3HCC1 WWC1 DSCAML1 CSMD2 GALNT15 IDO1 SLC10A1 OR10S1 HGF MORC1 CYLC2 ABCA8 MEIS2 RFC4 TMEM131 GNGT2 VPS13D MACF1 SNRK SETBP1 LRRC66 ANKRD27 TGFBR1 SH2D3C TLR1 CD22 PLOD3 ZNF318 MNS1 SRCAP HDC IL2RG NPAS4 CCT8 FNDC11 TEX47 USP47 FAP HOOK3 ASXL2 AP2A1 RTN1 ZBTB41 SORT1 ESRRA MCTP1 DBF4 DOCK1 SPMIP5 MROH2A LRRFIP2 BRINP1 MEGF10 PCDH7 MAVS SPSB3 RESF1 STRA8 PHACTR4 ERCC2 ERBB3 INPP5D TRIM71 RUSC2 TNRC6B FAM181B OLFM4 PIK3CA FAT3 AHCYL1 PRM3 UBA7 NEGR1 MYO1A CNNM3 NRAS COG7 CPLANE1 EDRF1 SAPCD1 RNF186 CREG2 OS9 SLC6A1 COL14A1 LRBA ODF4 ARMC8 APPL1 EMCN IFRD1 ARX MON1A UBA2 CMIP DEPDC1 TNRC6C SLC10A3 NSMAF TMPRSS6 PLCB3 MARK4 VAPA DSP KCNU1 GCN1 FRMPD1 SORCS2 RBMX2 ANK3 IL4R MAT2B IL4I1 TRIM22 ZNF514 ERAP2 TEX11 KCNH2 PLBD1 TLR10 DCBLD2 ASXL1 TLR3 BHLHA9 CDX1 EXTL2 MYO10 ADAMTS6 PIK3C2G MAP2K2 MYO1F MAML2 TLK2 ZNF462 CHRNA4 HOXA3 USP8 AIP NPHP1 SLC43A1 KDR SELPLG GGNBP2 LRP1B WDR75 NFX1 CASP4 BOC MOV10 SDC3 ROS1 MLC1 ABCA13 TMEM175 BICC1

Column: pone.0264986.s005.xlsx-Table_S5-Unnamed_3; pone.0264986.s005.xlsx-Table_S5-Unnamed_15
Caption: to tumor mutation burden analyses. Variants called by CCAP and WES are described in **S5**  Somatic SNVs and indels identified by CCAP sequencing in Canine Splenic Lesions.(XLSX)  Click here for additional data file
Genes (15): ERBB2 PIK3CA GNAS FLT3 EGFR MET JAK3 AKT1 TP53 NRAS CDKN2B PDGFB PTEN PTPRB CDKN2AIP

Column: pone.0264986.s002.xlsx-Table_S2-Table_S2_Genes_Included_in_the_Canine_Cancer_Amplicon_Panel_CCAP
Caption: hotspot regions in 68 genes, with amplicon sizes ranging from 91–272 bp was developed (**S2 Table**)  Genes included in the Canine Cancer Amplicon Panel (CCAP).(XLSX)  Click here for additional data file
Genes (68): FLT3 FBXW7 ERBB2 CDH1 STK11 CDKN2B NOTCH1 THBS3 RUNX2 CDKN2A AKT1 HNF1A GNAQ GNAS HRAS EZH2 FGFR1 PIK3CA NRAS NPM1 MLH1 APC DDR2 EGFR SMAD4 JAK3 CSF1R IDH1 ANGPT1 KIT PDGFRA FGFR3 KRAS ANGPT4 ERBB4 RET JAK2 ATM VEGFA FGFR2 SRC CTNNB1 CDKN2AIP MYC BCL6 PTEN KDR TP53 SMO VHL SMARCB1 PDGFB BRAF ALK FRK RUNX1 MTOR PTPRB MET ITK IDH2 PTPN11 SKI ABL1 PLCG1 RB1 ANGPT2 ANGPTL6
